Paper: PMC11696420 (part 2 of 2)
Source: Rummagene, which extracts columns of genes from supplementary tables. Genes are given as human symbols even where the study used another organism, and not in the table's order.

Column: 41467_2024_55617_MOESM3_ESM.xlsx-Sheet1-Unnamed_10
Genes (2431): TCP1, A1BG, GGACT, BRCA2, CMTM8, SPOPL, SH3BGRL3, DNAI3, GPRC5B, KMT2E, DIPK2A, SMC3, GARNL3, INHA, COL4A2, LBR, SPTY2D1, OBI1, CDC42BPA, ZBTB7B, SPHK1, TMEM40, ASPH, SOD2, SPSB2, RDX, PSTPIP2, BBC3, SLC36A4, KIAA0586, QSER1, GLI1, DBF4, GDPD1, PUS7L, HDAC6, H2AC25, MTUS1, NDUFAF8, ARFGEF1, KNTC1, CMKLR2, UCHL5, H2AC20, CPLX1, IFITM1, CHD1, ADRA1D, ZC3H13, CCNT2, ZC3H12A, CEP112, CIRSR, ULBP1, CLEC3B, CHM, HCN4, PCP2, ZNF148, PYCARD, MASTL, CORO2A, NPIPB15, CAV1, TRIOBP, SPAG7, GNL2, SMKR1, ANXA1, OLAH, SULT1B1, P2RX6, LSM6, NIPBL, CD274, SRGAP2B, MEFV, SYNE3, RLN3, HSD11B1, RPH3AL, CADPS2, TDP1, ZBTB3, PURA, ELANE, EML1, COL5A3, GPR180, CENPE, SLC30A1, PHLDB3, PLPP2, INSIG1, GLB1L2, EXTL2, AP4E1, ZNF692, MINDY2, NPIPA1, PARD6B, APPL1, SYNE2, MMP1, HSD3B7, PARP10, CYP26B1, PPP2R5E, ZNF141, FAM20C, PHF7, TFPI2, MTERF1, GEN1, RASL11B, PPTC7, PCTP, KREMEN2, COPS2, PLAU, SIAE, SLC16A13, MMRN2, HDGFL1, PLCL2, CCDC122, PCDH7, PSPN, SV2A, TEX19, BRCA1, LIN7B, GATD3, TMEM63C, CPE, ENTPD7, ATP5MC1, GLIPR2, DNAJC12, MORN2, LHX4, PSG4, SLC12A2, TYRP1, ACAP1, CDC45, OPA1, KRT5, TRIM26, SPDL1, ETV4, UNG, PEX11G, MTR, RASL10B, POSTN, FBL, BCLAF1, MYO1B, FKBP4, IFT140, WWC1, KRAS, CTR9, MEGF6, SATB1, TCF4, CD27, NGEF, YTHDC2, PAPOLA, FPR1, SKA3, MPI, BCL6, ACOX3, MYSM1, RICTOR, CYP4F11, MMP15, LLPH, PSD4, ARRDC4, TAGLN, TBX2, LPCAT2, SNRK, ILF2, SVIP, HOXA6, ZNF341, OLFML3, LRRC58, FSTL1, TRIM46, ZDHHC21, FER, SLC33A2, MAN1A2, MVK, EXOSC2, ZNG1E, RAB20, MYBPC1, KMT5C, KIAA0319L, PDPN, MTRR, SLC18A2, EVA1C, RGS14, EIF1AX, CCND1, SNPH, ZNF107, DNAJC3, RASSF8, MAPKAPK3, NKD2, SREK1, FBXO46, PLLP, CEP128, LUC7L3, LARP6, TUBA1B, GATA3, MDM2, CHORDC1, TESK2, NUDT16, FDFT1, PCBP3, HIF1A, DOLPP1, SLC68A1, ITGB8, BOD1L1, ZBED5, GAS1, KSR1, XKR8, FZD4, ZNF185, TFPI, PLEKHH1, LAMA5, AIFM3, LEPR, FOXQ1, ABCA2, MBNL1, POLQ, CKAP2L, XAGE2, GPR155, ANXA8L1, S100A16, SSNA1, GOLGA8A, RRP15, KRABD2, CLDN14, SUSD5, MIS18BP1, COL4A3, ZNF391, SECISBP2L, NPIPA5, TXLNG, WDHD1, GNRH1, DCPH1, PSG1, ZNF92, ETV5, OTUD4, H2AC17, PEAR1, PRKAA2, OTX1, PSMB3, RUVBL1, PPP4R4, AK6, CCDC68, PAPLN, KBTBD8, C4A, FAM151B, SAA2-SAA4, MFSD6, DNAJC13, OBSL1, ACBD4, HTRA1, SGO1, PLEKHG5, SLC38A1, SKIC3, LRRC40, EFNB2, RAD54B, GOLIM4, CD33, KIF18A, LSS, ZNF28, RLF, SLIT2, DCUN1D4, PHLDB2, ZNF721, TSPAN6, U2SURP, TTC23, TMED7, CASKIN1, GABPA, SSR1, TBK1, PBRM1, PRPF38B, ANKRD50, DDIT3, ANKRD36C, TMEM167A, TNFRSF10C, KCNMB4, WAPL, ETAA1, CDCA2, RC3H2, VSIR, ANKRD40, C14orf93, SPON2, ZNF268, TDO2, DGKE, LPAR1, PKN2, INPP4B, LMCD1, ANKRD36, FANCB, IL1A, PLAT, FAM161A, HELB, GRTP1, TNRC6A, MAPK13, PLK4, FYN, TG, DHX29, ZNHIT6, PTX3, TGS1, ACVR1B, BLZF1, PRKACB, DCLRE1C, TMT1A, TTLL7, TIPE3, SERPINB3, PRPF39, ZNF449, PWWP2A, FKTN, LSP1, SIX5, ARL17A, RANBP2, SAMD11, DIAPH3, FRAT1, SMC5, COL6A1, ARHGAP42, JUP, ANKRD18A, GABRG1, BAHCC1, LYAR, MSANTD2, SSB, ZNF285, PHKA2, CKAP2, SCX, EHD1, MOB3C, CLIC2, NEURL1, SLC12A7, SPTBN2, SPAG5, CCDC18, AGBL3, RNF146, ZNF654, RBM27, ADD2, ANKRD2, STARD10, ZBTB2, USP34, FCRLA, EPPK1, TSPAN18, ABCB6, NXF3, CFH, MTBP, TOMM20L, CCN1, USP54, HADH, TSC22D2, SLC30A7, ARHGEF2, TCP11L2, GAL3ST4, ZNF366, SSX2IP, TIMM8A, EXOC5, TP53I11, RALA, KATNAL1, TTLL11, PIK3CD, PHF6, SLF1, SLC35C1, ITGB4, MMP2, PALD1, MAP7D3, CTBS, EREG, DDIAS, ECH1, COL1A2, TMEM225B, TMX3, RPUSD3, NUDT8, NOL12, ASF1A, EPRS1, SNAPC1, AOX1, TNFRSF14, CCP110, PRRC2B, KCNIP3, TMEM198, KIF21B, ELOVL7, KMT2C, LMF1, NMNAT3, PDE4DIP, RANBP6, CA3, BBX, B3GNT5, BRCC3, KREMEN1, EPM2AIP1, ISYNA1, MICU2, GOLGA4, SLAIN2, CARMIL1, SLC66A3, IQGAP1, ZNF112, PLCG2, SUSD1, RAB40C, C5orf34, TCIRG1, ACTG2, KCNH2, ZNF684, ITGB2, NBR1, GXYLT1, SMARCA5, CD74, PPP6R3, PCK2, FNDC3A, C1orf50, PLA2G4C, ZNF765, TRIM36, BCKDHA, ZBED8L, CMTM1, METTL25B, VCAN, F2RL3, UBAP1L, ENAH, H2BC21, DOCK5, ARL4C, KPNA4, KRCC1, SERPINE2, NT5DC3, HDGFL3, SYNCRIP, NANOS1, DHTKD1, ROBO3, PTGES, LRP12, AQP9, CHEK2, IRF2BP2, REEP5, TMEM53, TMX1, CCDC149, PRKAA1, MBP, CWF19L2, TMEM25, SLC25A18, OPN3, COL18A1, FANCM, NAA50, LTV1, CFB, C1QL1, KHDRBS3, CEACAM5, LRRC69, FOXN2, PSMD12, ANP32E, RNF180, ADGRA2, COMMD8, LENG9, UNC13D, SERPINB9, HEATR6, ZSWIM4, ZNF678, ADGRG6, FAM133B, BPTF, HOMER1, CCN2, MMP7, MRAS, C2CD2L, USP24, FGFBP3, CGNL1, D2HGDH, THAP3, ZG16B, RAB26, MACO1, ARMH1, GPSM1, FAM131A, PSME1, TRIM33, ASPNAT, PPP4R2, RIPOR2, KIF2A, RNPEPL1, FERRY3, PHACTR2, ASTN2, TMEM61, COL12A1, SERPINF1, PBX1, HAUS6, HSPG2, DSG2, GSTA2, CCDC150, ZNF675, LDHD, STRN3, TAF5, SH3BGRL2, PARP16, PLXNA2, PPARGC1A, MEX3A, OXCT2, SASS6, RAPGEF2, ARHGEF5, DYM, DIS3, RBL1, SEZ6L2, CCNG2, RAB3D, CLEC2D, AHR, FBXO44, MGA, WDR1, ABCA8, SUSD2, PYROXD1, ASPM, OSTM1, OCEL1, RB1, RASAL2, PNN, ANKEF1, PPM1E, TM7SF2, ZNF181, PFN4, LRP6, FAM107A, EDEM3, PARD3B, C1QTNF1, CEP192, LNPK, PPP1R12A, APEH, AMIGO3, PCSK9, LRIG1, CHD7, NEK8, H2AJ, AOC2, FFAR3, TLCD5, TMEM54, WNT5A, EEF1E1, RNF217, B3GNT3, S100A4, MYEF2, CAND2, TOPBP1, ETNK2, APC, INSC, HLA-F, KATNAL2, MYCBP, MZF1, TAOK1, AQP3, CYP11A1, AKR1C2, CLCF1, ALKBH8, DICER1, EGFL7, NT5M, RTN4RL2, COLGALT2, DDHD1, ZNF555, NDRG1, LMLN, PICK1, RSRC1, CEP152, PDZD2, FCGRT, PTPRB, CCDC74A, OTUD6B, ARHGEF9, PRKAB2, MFSD2A, KCTD5, BEND7, TRANK1, TLE6, MVD, LRRC39, C1QTNF6, RECQL, C11orf71, ASMTL, FNDC4, MAP3K7CL, SCNN1G, TASOR, DHRS12, BLM, ZC3H12C, DCK, WDR76, ZC3H12B, ZNF385A, FBLIM1, ADAM19, H3C7, BZW1, LYPD6B, ADAM10, CENPK, F8, FUT1, KIAA0513, RO60, DLGAP5, HAUS3, SMC6, CEP135, RBPJ, MAP2, CYP27B1, DNAJC18, ANXA2R, EMP2, CCDC66, OXCT1, RPL21, RNF208, B2M, LMTK2, SON, CST6, GLIPR1, NFKB2, NUP50, SAMSN1, MIX23, KIF5A, MT1E, TMPPE, DBNDD1, CALM1, FBLN5, PTGS1, ZNF26, ANLN, BEND6, TAS2R5, SNRPG, UBLCP1, RRM2, MSMO1, LRRC37A3, MFAP2, HS2ST1, PDGFB, SLC20A1, RBM25, DUSP10, FBXO24, ANXA3, FUOM, GRAMD1A, PPP2R3A, PLAAT4, ARHGAP21, WDR44, AHNAK2, LMNA, PSMB8, PTK7, CUL2, LOXL1, EML5, STXBP5, CARNMT1, CRACR2B, GBP3, GALNT1, DEPP1, C1RL, CTH, P2RX7, ORC3, NEK11, ABCA1, SH2D6, AIM2, SPCS3, GRHL1, MTDH, MMS22L, PRPH, UBR3, IL33R, ACADL, A4GALT, HSD11B1L, ARID4B, RCCD1, SMNDC1, IGFBP2, FAM111A, ZUP1, CADM3, FRMD6, ZNF638, BEAN1, FAHD2B, SLPI, CDC27, SLC41A1, TMOD1, PDCD10, ICAM2, H3C6, ARL5B, CLSTN3, ABHD5, SEMA6C, TBC1D8, GPR87, CRYAB, CACNA2D3, DAAM1, CYP2D6, IFT81, CPLANE1, TOP2B, C12orf76, EPSTI1, PLPP3, TBC1D4, USP8, RSRC2, FIBCD1, DLL1, MYBL1, PITRM1, CHI3L1, SERPINA3, IL1B, PNPLA4, ITIH4, AMD1, CAVIN2, STX1B, ANKRD26, PAM, ZNF396, STMN3, EBI3, LINS1, PRKG2, SLC22A5, CEMP1, CCDC112, GP1BA, EDIL3, CYP4B1, ZNF404, CENPQ, ANKRD28, AZGP1, E2F3, GMFB, EIF5A2, FRMD5, ZEB1, SDAD1, MDK, NOVA2, EFNA3, SERPINB1, EPB41L3, PTPRK, PODNL1, TRIM6-TRIM34, SRFBP1, OSCP1, ZNF480, TMCO6, EGR1, FBXO33, TMEM182, NEDD4, MARCO, NCKAP5L, KCNH5, NEMF, MAFB, TMEM266, DEPDC1, ATAD2, LYPD1, MYLIP, COLEC11, EXOC3L1, ZNF644, RIN3, ACAD11, MAN2B1, ZP3, MICALL2, CD2AP, PPIL4, CEMIP, TIPE1, CES1, CRISPLD2, IL6, RNF144B, CEP63, APH1B, MEIS2, G2E3, CASP9, VPS36, HRAS, ELK3, ATP1B1, PDE4B, CREB5, SP8, XYLT1, MAP4K5, AMZ1, PHYHD1, EDRF1, HSBP1L1, DKK1, FBN1, PMS1, MX2, DOCK7, GAL, FBXO41, PPIL1, C1QTNF12, UBR1, BAZ1A, MCEE, PPP2R3B, ACO1, NLRP1, ZNF84, NECTIN3, PID1, SH3BGRL, CA9, ENO1, ZNF326, EMB, IL18R1, NOC3L, B3GNT2, PLS1, CCDC183, ROCK1, GLP2R, TMEM131, TMEM130, PRTG, SMCO4, ZFPM2, FOXF1, LAYN, OSBPL3, TAS2R4, BCAS2, MOV10, PLAUR, LAT2, TP53INP2, TCEAL3, DNAJC10, GRAP2, CCDC102B, COL4A1, TYMS, TTK, ATP13A3, E2F7, CD22, DMBX1, SLC2A9, MYL9, ZRANB2, USP21, MAGED1, SYT7, UBA7, CXADR, ZNF543, SLC25A27, GUSB, CDH18, DGAT1, ZNF846, ERICH2, QPRT, TMPRSS15, KDR, ATP2A3, HCAR2, ZNF621, ROCK2, HYAL1, CTDP1, TRAPPC10, FSBP, CTSD, BCAP29, SMARCAD1, ATP8B3, FGFR1, ATR, IL34, ARSD, SELENOP, IL17D, ARHGEF19, KCNAB2, MAGEC1, CPA3, CXCL11, ADAMTS2, PLSCR4, SFMBT1, SYT12, EIF5, ANK2, NKIRAS1, PAQR3, ALDOC, MUC3A, DNAI4, HSPE1, TTC39B, PIK3C2A, TMF1, PRSS27, C3orf18, SPTLC3, FMNL1, SVEP1, SLC39A11, ZNF670, TUBG2, NOTCH3, TESMIN, ATP6V1B1, MSRA, EFNA1, MGP, CASP3, NCAPD3, RTP4, COQ8A, HLA-C, CLIP1, MANEA, YPEL3, RBCK1, ZNF691, TCAF2, DOCK4, ADAMTS7, EEA1, IFI16, KIF5B, KLF8, ZNF432, HELZ, SENP6, JMY, PLAC8, SMC2, ZNF530, GCFC2, ARHGAP11A, SACM1L, ARHGAP18, YBEY, FKBP11, C5AR1, LAMA1, TAPBP, ERN1, FAP, EMSY, OPLAH, GAA, GSTZ1, SCARF2, TGIF2, GABPB1, CDC14B, ZDHHC20, UBA6, GRIK2, SLC39A8, OR1F1, VMAC, SUN3, TET2, EDEM2, ANK3, PRP4K, FAAH, RAET1G, STRN, C17orf100, MACROD1, SLC35A3, TNFRSF1B, XDH, PI3, DNAJB4, CITED4, BIRC6, PMPCA, CCNE1, ACBD7, CD40, TSHZ2, TMEM238, IQSEC2, NLGN2, CCDC191, RFC1, IRAK2, MNS1, USP6NL, ZNF430, CXCL8, RMI1, TFF1, NAV3, ZNF708, ITGA10, PCM1, FAM3C, RAP1B, NXNL2, TMEM229B, RBMS3, PAK1IP1, DCP2, KIF3C, LMBRD2, SH3BP1, RHEBL1, HYKK, KIF20B, FBXO5, CAPN2, TMEM37, GON7, LYSMD1, PTGIR, CRYBG3, MAK16, CPZ, FMNL2, ICAM1, DNAJC2, LTBP1, MYEOV, FGF21, GPRIN1, OTUB2, PGAM4, ENTREP3, MT-ND2, NDUFAF4, ADAMTS3, CCNYL1, TTC21A, IL7R, ZFC3H1, MLXIPL, CD109, ZNF419, ZNF860, CCR10, RFESD, KNL1, LIN9, SLAMF8, GCSAM, CUBN, PIBF1, ABL2, ACTA2, CTNNBIP1, TFEB, UNC5B, LHPP, ITGA1, ARHGEF4, TACC1, CRIM1, PNKD, ARHGAP29, BEX1, ITGB5, NSUN7, CASTOR2, ARHGAP5, H3C8, NUP153, PSG5, PLEKHA5, GPR143, EDARADD, AMDHD2, SYBU, WBP4, BCLAF3, TLR4, KIF13B, SLC29A4, IGFL1, LBH, TMEM98, S1PR3, MAP2K3, TPP2, CXCL12, KCNN4, SAA2, HYCC1, RUFY2, CEP290, RIF1, CERS4, SRSF10, HNRNPA3, CYB5A, FOXA1, GSKIP, TRAPPC8, SORBS1, HEATR1, XRCC4, DCUN1D3, TCN2, SPRY2, TRAPPC9, GPX3, CASP10, HCFC1R1, TRIM34, DEPTOR, ERGIC2, CPT1C, ZNF567, ZNF12, TLE4, CDK6, UBASH3B, C1R, TUBA1A, NID1, CCS, TMOD4, ARL5A, PHF3, SCRN2, ADAMTS9, C1S, CISH, AKR1C3, IDUA, GNB4, CDC5L, PPEF1, GLIS2, NUFIP2, PURB, GTF2A1, PSG9, CDK15, SUGCT, MED13, VPS13A, KIAA1586, BDP1, GFPT2, SERPINB8, SEC61B, NOTUM, CFAP184, MED23, BROX, KRT34, FOXL2, RPL12, PDK4, SMCHD1, TMC6, SLC2A4, ACSL4, ZNF614, KIF14, ZDBF2, SKP2, DDR2, MRNIP, SCNN1A, HAT1, SLC39A10, PLXNB1, CCDC126, BCAR3, LIN7C, NT5E, ADGRL1, STARD8, ALOXE3, MPHOSPH8, ARHGEF6, PGM1, SMIM13, SLC25A46, BAZ1B, IGFBP3, MAOA, SESN1, SLC22A15, NUP62CL, ENGASE, GP1BB, MYL2, UBE2T, GALNT7, SNCG, SATL1, SP4, LRCH4, STAP2, STAT4, SMIM1, RABEP1, RNFT2, GRB7, PODXL2, GLCE, AGT, UTP15, CEMIP2, ZBTB41, TBC1D17, NTN4, SLC37A4, MOXD1, TRPM7, AMN1, MAPRE3, DTNA, ANXA5, EXD3, LRG1, PCF11, CORO1A, SLC27A2, RYR2, ACSF2, VASN, FBXW7, PPIG, NCBP1, ZSCAN31, PCNX2, OPRL1, ACTL8, CPAP, COL13A1, FAT1, NFKBIE, XAF1, RAB3B, FOXO4, CTXN1, PDS5A, MIMS2, IFNAR1, BTN3A1, POLA1, SMOX, HAUS1, DHFR2, TMOD3, C3, FHL2, TGFBI, FZD8, THEMIS2, RNF44, P2RX4, HCN2, LYG1, ZCCHC7, FADS3, MIGA1, SNRNP25, TAF2, EPHA3, ADGRL2, ITM2C, UPF2, ASXL1, TRNP1, ERG28, ULBP3, SERPINA1, CCDC80, AGPAT4, AMTN, CBX7, RAVER2, MMP14, CRYM, TERF1, PTK2B, BBS12, ZC3H15, LOX, PCED1B, COQ8B, HPGD, GPRC5A, SPRING1, MPHOSPH9, TNFRSF25, TIAM1, VPS26A, SERPINB4, MFN1, AACS, ACY3, GPCPD1, TMEM143, DNM1, ALCAM, COL9A3, ANKRD13A, PRKCZ, SREK1IP1, DAGLA, RALGDS, MTX3, CTDSPL2, ANKFN1, IL13RA2, GJB3, LRRFIP1, PLEKHN1, C11orf65, CEP131, PLD2, HSPA1B, ANGPT1, TRMO, PRTN3, AP4S1, CDH2, VEGFA, ZNF441, ZMYM5, AOC3, TCERG1, LAPTM5, POU2F1, CDC14A, NNAT, USP2, CXCL10, SEMA3C, OSBPL11, ZNF385B, RAB13, ZNF507, FIGN, TEX29, NOP58, RRM1, SUZ12, ACOT4, ECHDC1, TASOR2, USP37, MT-ND4L, CELSR2, TRIM22, FN1, MAGOHB, ZNF433, TUBB2B, EIF4E3, CLDND2, RNF24, ALPK1, NPIPB4, PPL, PHIP, NAA16, NAA15, SERPINA5, SLC15A3, LIN54, AKR7A3, CDK18, APOL1, ATP6V1C1, UTP20, RPL39L, ESF1, C2orf69, RUNX1, IL1R1, EFNB3, DYSF, CLU, TRMT13, ZNF583, MPZL3, ZNF37A, CCDC61, TCF7, ZNF845, CDCA7, ECT2, ABCB10, RARRES2, SCARA5, SPMIP4, TMEM8B, CAPN3, H1-10, C15orf62, TRPV1, TMLHE, PIK3IP1, STK17B, IFITM10, TBX6, ARSK, SDR16C5, PARG, CCAR1, MPP7, ADAMTS1, ZNF775, RPGR, CAP2, OAS2, GAMT, ZCCHC24, GMFG, SUCO, IMPA2, PPFIA3, GALNT4, DLG5, FCHO1, BTN3A2, APOBEC3F, CLK1, AKR1B10, RHPN1, NBN, SCAF11, ZHX1, TRDMT1, CIDEC, UTP25, LCTL, MAP1LC3A, DYRK2, DNAJB7, ZNF488, TWSG1, SORT1, MILR1, SAMD9, TMEM35B, FUCA1, LIPT2, STAC2, ODR4, MKI67, MMAB, NEURL1B, BTN3A3, SLC17A7, INO80D, CD14, SAA4, PISD, ATAD5, ACADS, GADD45G, SLC7A11, TPST1, CYP4F12, LNPEP, RAB3A, BIRC3, ZNF284, LMOD1, ABHD14A, COQ10A, ZNF283, EML2, QKI, PATZ1, EIF4A2, FBXO6, FOSB, IDH2, CH25H, CLCNKA, ZNF354B, ABHD14B, LIN7A, TLK1, ADSS1, RAB7B, MAPK7, SLCO2A1, BCAM, UPF3B, PDS5B, LAMA4, CLCN4, CCDC136, SUB1, TPMT, IL31RA, RAD50, MAPK6, C1QTNF9B, LPAR2, PLXNC1, ZNF747, GALNT15, RHBDL1, ATXN7L2, FAR1, ZNF267, IFI44, EZH2, DNAJC25, RTN4, NYAP1, PPP1R12B, CCDC102A, COL28A1, MRPL14, B4GALT6, CREB1, FGF13, ECM2, DCPS, NOXO1, CDIP1, ZGRF1, ATOSB, CCL5, ICAM5, OLFML2A, ZNF146, RDM1, PRAF2, FRYL, RPS6KA3, FADS1, PHAX, ATF5, FLOT2, CA2, HSPH1, CSPP1, ANGPTL4, BLTP3B, THUMPD1, CCDC88A, C5orf46, TNFAIP2, AMIGO2, C20orf144, EFNB1, SKOR1, RELCH, C10orf90, KIF11, MT-ND1, PDE3B, TUBB4B, USP1, CLDN15, CYP1B1, LPCAT4, WASHC4, LTN1, DLG3, CAMK2D, GBGT1, STARD5, EMP1, TNC, GABARAPL1, PROB1, DHX58, PARP1, WBP2, ACTBL2, ZFYVE16, CNTNAP1, TIMM10, SLC44A5, ETV1, PUM3, WNT7B, ARID2, POMK, RAPGEF6, HERC5, FICD, ZIC1, PPIP5K2, TFB1M, RAB27B, EPS8L3, CFLAR, NEU3, PSG2, RAPGEF3, C1D, KPNA3, TRIML2, MZT1, NDUFA5, GJC2, VNN1, PRUNE1, AHCYL1, TNIK, OSBPL8, ADGRE2, ANKS1B, RPAP3, DNAAF19, KLF12, H2AC6, GBP4, DDO, AKR1B1, ACKR1, NKTR, UBE2K, SMARCD3, KCNG2, SGO2, BCAT1, TOP2A, TXNIP, JPH1, ABCE1, UCN2, TENT5B, CEP85L, FOXS1, VIPR1, FBXL17, INKA1, KIF3A, DSEL, PGBD3, NPAT, CD70, ANKRD13C, PRG4, ACTR2, UBXN11, CEP55, EXOC6, CYP2R1, RELB, PRPF40A, SCT, PLXND1, NUFIP1, MTMR7, TRAF3IP2, HMMR, PRKG1, TEX9, ITGA11, CASP8AP2, BORCS6, LYRM7, FAM117A, ZNF195, H4C8, RBM26, PBLD, ZNF841, FCGR2A, MGLL, PTK6, ZNF674, AKAP11, IL6ST, CWC22, MYCBP2, CCN4, TIGAR, WDR83, S100A9, TTC39A, STK38L, MT2A, PDZK1IP1, RAC3, SETX, LZTFL1, NOL8, BDNF, SMC4, XPO4, RAB5B, KIF21A, NDC80, KYNU, CCNJ, EPB41L1, MAP4K4, CTSK, PUS7, NSRP1, JMJD7, SOD3, CHD9, TGM1, ZNF365, DNAAF4, STYX, PDLIM3, SLC25A35, COL4A4, EDN2, GIMAP2, PCDH9, STXBP1, WHRN, IGSF8, PLD1, MAGEA2B, ZNF600, EDNRA, CASZ1, TOPORS, ANKRD1, ATOSA, PICALM, TWF1, OAZ3, SMAD4, EIF3A, CIART, CD83, CNN3, LEO1, HDHD3, PRRC2C, PAXBP1, SNX21, PRKCH, FAM91A1, HMGA2, BACE2, TJP2, ANKRD30B, SPOCK1, NFE2, TRIM58, ADM2, NRIP2, DPH3, ZDHHC6, TENM3, CRTC1, SUOX, CCDC34, LRRCC1, TRIB3, STAG2, RAB41, EZR, REEP6, RASL11A, ARHGAP17, STXBP3, MME, EVI2A, ALDH3B1, SPATS2L, TUBG1, WRN, ETV7, NUP210, IFI6, SNAI3, PHYHIP, KRT17, EPM2A, P2RY11, IGFL4, RASA2, SLC9A9, SERPINH1, DDX46, GPR173, PRDM1, DST, KCTD9, IREB2, SLC5A3, KDM7A, ANKRD61, CHUK, TMEM123, PGAM5, TAP1, MESP1, SYNPO2, MC1R, CHRNA5, CAMSAP2, EDN1, CENPC, H1-2, PRPS1, MKX, CTIF, EPB41L4A, KCNMA1, IWS1, DRAM1, GTPBP10, SIMC1, RPP25, PLCE1, NRN1, ATRX, IRF2BPL, FOS, ITGA7, LRRC73, APOC3, MSANTD3-TMEFF1, SEMA4D, OPTN, SLFN5, LCORL, ZNF808, WDR45, B4GALT1, FDXR, ECM1, ADAM8, NREP, CHML, TMEM132A, CMTM7, KYAT1, SPC24, ZNF577, GSDMD, NBPF11, ATP2B1, GDF15, PKDCC, FIGNL1, CEBPD, TYSND1, DCBLD2, GPR37, CMBL, CRISPLD1, NLRC5, PLOD2, SACS, CXXC4, MT1F, ANXA8, ARHGDIB, DOCK10, VPS50, CCDC92, CXCL2, CIP2A, IGFLR1, MAPK3, ATP2A1, FTH1, TFAM, NIN, POLI, ZNF611, CARF, CLDN6, GTPBP2, SNAI1, CCDC71L, TMEM205, MUC1, TTC32, CRIP1, KRT19, C1orf226, TNFAIP6, KTN1, ASNS, ORM1, NOD1, TOP1, TMEM129, PIGA, TPD52L1, C5AR2, TTC14, NIBAN1, CEBPG, SEC63, SCD, SPATA24, RPS6KA2, TENT5A, SH3TC1, RAB21, RUNX1T1, GPNMB, AKR1A1, SERPINI1, IL1R2, TMTC3, ICE1, ATP11C, GIN1, ASB9, STXBP2, DEK, TRIM29, AMMECR1, NHLRC2, KIDINS220, RHOF, POP5, EFNA4, CRACD, TPRG1, CREBRF, PNRC1, HRCT1, MFSD1, ACOX2, ESRP2, APOL3, ANKDD1A, TYW3, THOC2, THAP5, MATR3, CCDC69, RXFP1, IDI2, PACSIN3, REST, CRYGS, ARSB, ZNF680, ZNF461, CSF3, TNPO1, LMO2, CA5B, BLOC1S2, HCLS1, BCO2, PIERCE1, PPP4R3B, ZC3H6, RBMS1, RWDD2A, MYO1D, GHDC, SELENOI, POLR1F, UTRN, H2AC13, GAB2, CFAP221, F2RL2, SRSF11, TMEM42, ARL13B, KRR1, TBC1D8B, GJD3, PDZD8, KLHDC8B, FABP4, TENM2, SLC26A1, KITLG, GAS6, ITPR2, FLRT1, BORA, RLIM, ITGA6, PLPP4, CEBPZ, PKN3, ZFR, GDAP1, CTSF, TMEM116, COXFA4L2, C8orf48, CCDC47, OSBPL5, ADAMTS6, TRABD2B, PLAC9, SLTM, SLC37A2, WDR36, ZNF503, SEL1L3, QRICH2, PHF20L1, ADA, GTF3C5, DDX21, APOD, MAP3K2, RTKN2, PFKFB2, ZNF74, CD9, DGKB, ARSG, CLMB, SLC16A6, EID3, EML4, TPD52L2, COL6A2, GDA, TMEM145, PRICKLE3, CIMIP2A, PDGFRA, ROM1, PDGFD, LPXN, DYNC2H1, ZNF311, PIGZ, TMED5, ZNF431, YPEL2, RBBP6, CEP162, DNAJB14, GBP2, BEND3, RFX5, PTPRJ, CCDC134, NIPSNAP1, PRR5-ARHGAP8, AGGF1, DHX36, PRDX1, APOE, KRT86, ORM2, SETD2, SCLT1, SGMS2, TMEFF2, PARP11, PLEKHO2, NMNAT2, MOAP1, GPATCH2, IKBIP, ACYP2, CDC73, FAM167A, GLT8D2, GCNT1, NBPF12, PPP1R13L, DNTTIP2, HYI, C19orf73, GPX4, AMIGO1, TNS4, CD1D, GLDN, KIF15, ORC1, ANKRD36B, ADARB1, APOBEC3D, HLA-A, ZNF628, SAXO4, C16orf95, ADAMTSL4, RAB39B, HLA-B, EPHX2, PMEL, CERCAM, SH3YL1, GGA2, CLGN, PLA2R1, B4GALNT1, NUPR1, RC3H1, CKAP4, ZBTB11, NSUN4, JCAD, NINJ1, PCDH18, ROR1, ASCC3, GNAZ, GPR176, RAB4B, HEY1, FOLR3, COL27A1, ARHGEF16, XRCC2, FHIP1A, RPS6KB1, ELOVL4, NPFF, DGAT2, ARHGEF25, GRINA, C3orf52, PPP1R3C, AXIN2, FEM1C, USE1, NUP188, CEP170, WDR43, PAQR7, ZNF527, ARAP2, DHRS3, LIPE, MAP1B, USP15, TSPAN10, STAG1, SAA1, NUF2, TNNC1, SREBF2, NEXN, SHLD2, DBP, NRG1, ANO9, SLC7A7, LCN2, GLMN, LARP7, LRP1, EPGN, USP16, UACA, HOXB7, CDKN1C, AZIN2, SMIM10, SH3RF3, SNED1, ATOH8, SLC8A1, NUDT4, CORO2B, EBF1, SLK, RABGAP1L, IL1RAP, TJP1, AHI1, C1orf53, CNTNAP4, ALX3, AHCTF1, LARP4, SLC4A11, EIF5B, KLRC2, AMOTL2, PIM1, UBE3A, ATP8B1, LACC1, RBM3, BARD1, BOC, RAPH1, SBDS, PPP4R3A, TRHDE, SULT1E1, DCUN1D1, WNT9A, SBNO1, ABCA10, MEX3C, RAD18, C3AR1, MSX2, PRSS36, MLLT6, TMEM91, ALDH1A1, LBX2, GPATCH11, MPHOSPH10, AQP11, SOCS4, H2AC15, GDF5, ZNF484, FSD1L, POLR3G, C7orf57, WDR88, FGFR1OP2, SPANXD, C1orf21, CDA, ZNF292, ACSS2, NIPSNAP2, ZNF281, MIER3, ALG10, ABCA7, CACNB1, DHCR7, KCNQ5, SPEN, ASIC1, PTPRS, IDE, ZSWIM6, PLAC8L1, TIMP3, ZNF175, LCOR, FGFR4, PPP1R3F, CEP350, FOSL1, BBLN, PDIA5, ASB13, SLC66A2, FAM13B, CCDC59, HSD17B6, TMTC2, CEP97, BCDIN3D, HSPA8, JMJD1C, TPR, SLC43A3, HTR2C, KIF23, DLX4, USP47, CLSPN, GSTA4, HR, SCLY, F10, EVL, TMSB4X, DGKH, RAI14, SNCA, MSANTD4, CENPF, ATP6V0E2, ST3GAL6, BAMBI, CCDC82

Column: 41467_2024_55617_MOESM5_ESM.xlsx-L3MBTL3_interactor-Supplementary_Data_3_13_L3MBTL3_interaction_proteins_in_Fig_4b
Genes (13): MTA3, YBX1, ZNF143, STAT3, MBD3, SMAD3, NR2C2, YY1, MTA1, TP53, STAT1, REPIN1, RELA

Column: 41467_2024_55617_MOESM6_ESM.xls-Sheet1-Supplementary_Data_4_The_267_differentially_expressed_genes_in_Fig_5b
Genes (265): EIF2AK4, CAPRIN1, AHR, OSBPL11, CCNJ, ME2, PUS7, CRISPLD2, VEZT, GPR157, FNDC3B, HYCC1, VPS13D, WDR47, DHCR7, MAPK6, BTG3, C7orf25, TJP1, EIF3A, TAB3, KIF23, BPTF, HSP90AA1, C18orf21, LIMA1, HACD2, GBE1, TAF4B, GOT1, DHX9, ING3, DTWD2, PRKAR1A, CALU, SLC38A1, TXNRD1, NFIB, XPOT, KCNQ5, WWP1, HERC1, TBC1D5, MED17, IBTK, NCOR1, ACOX1, RRM2, ZC3H7A, MAPK9, GXYLT2, ACADM, FHIP2A, SERTAD2, CD55, TMEM267, GNA13, DHX32, AMPD3, NCOA3, FASN, KLF9, ATAD1, KRAS, ARL5B, RAPH1, UAP1, DNMT3B, OXSR1, IMMT, ARMC8, SCOC, ENDOD1, STAG1, CSNK1A1, TMOD3, KPNA4, TOR1AIP1, LHFPL2, EGFR, PHLPP1, RFTN1, SNX30, NEDD4L, PCNX4, LMO7, LPIN1, ARHGEF10, DSTYK, UBR4, PPP2R3A, MRPL39, ABLIM1, DDX3X, UBE3A, CORO1C, MET, SGF29, NT5C3A, FOXC1, MAP3K5, MSL2, NCAPD2, CLIP1, ELP2, PSME4, CTSH, TGFBR1, HMMR, PTPN12, KICS2, PRPF40B, CNOT2, KLHL27, SCD, MYO1B, ZBTB38, USP13, SMAD3, DNM1L, SLC16A1, ETV6, RBMS1, CHST11, TMEM135, LRRC58, TDRD3, USP47, SECISBP2, SLC25A36, TTC13, PSMD12, HACD3, RCAN3, SNAI1, ENPP1, CGRRF1, TXNIP, PRC1, ARL4A, CAMSAP2, SNAP23, FANCI, KIF11, INO80, MNX1, CBFB, HIVEP2, CEP120, PPP2R2A, ME1, POLR1B, TBPL1, NUP153, GSPT1, KPNA1, SH3BP4, SLFN12, CREB5, DSE, SLC22A5, ABCA3, GOLIM4, DYNC1H1, AFF4, CCSER2, IL15RA, ZNF398, PPP2R1B, EPOR, TPR, GSK3B, ERLIN2, TUBGCP5, ARHGAP21, EVA1C, PPP2CA, XRN1, RPF1, SEC23A, CEP192, CSE1L, RALA, SAV1, SERPINB1, GNPTAB, CYP51A1, MTHFD2, TOP1, RIN2, FSTL1, NANP, SLC7A5, SMC3, QSER1, ARL6IP5, PRMT3, KDM5B, RHOBTB3, PANX1, NR3C1, STK38L, USP7, P4HA1, SIRT1, ANTXR2, NUAK2, APCDD1, E2F3, PDSS1, C9orf72, TBC1D10A, EPHB6, HERPUD2, NT5DC1, KPNA2, RAI14, PXK, NUP205, RAD50, HELZ, ABCB10, TBC1D4, COL12A1, HYLS1, SLC37A2, ADAMTS9, SMYD2, SRPK1, CIPC, GMPS, RNF168, FBXO32, TNFSF9, DLAT, USP9X, BTBD3, LATS1, PRRT2, SLC35F2, DDX50, UQCRC2, SLFN5, KPNB1, FHOD3, PTP4A1, RASAL2, DERA, NCAPG2, GFPT2, TFB2M, KLF11, FAM107B, DDI2, ZNF215, USP28, DENND6A, MLF1, ELL3, TMEM229B, MED14, SUCO, GLS, PIK3R3, SNX4

Column: 41467_2024_55617_MOESM11_ESM.xls-x1-Unnamed_1
Genes (460): CYBC1, TFAP4, ZFAND6, LRP6, OXCT1, CNP, KDM1A, ADAM15, GTF2IRD1, HIC2, MOB3A, DIAPH1, IPO7, SMAD5, PLXNB1, RESF1, CLOCK, RUFY3, CPSF1, DNAJC21, LPAR1, COX5A, SRRM2, ZNRF1, PLAG1, PDK1, RSAD1, PDLIM5, ENOSF1, CCDC88A, IL1RAP, PIM1, EEF1D, KPNA2, PRSS23, TUBA1B, TUBB4B, DSG2, COQ2, TMEM268, RNH1, RASL11A, KBTBD2, DUSP4, SMCHD1, XPOT, PRKAR1A, TTL, FBXW5, CDIPT, CDYL, ANKRD36C, UBAC1, SLC8A1, TSC22D2, SH3GL1, PANK3, IFT140, USP12, WWC1, CTDSP1, JUNB, SH3GLB1, GSR, PATZ1, CAV1, RCOR3, CHAMP1, SAC3D1, ZFAND5, KPNA3, INF2, ZNF341, DCAKD, BMP1, CCDC85B, SETX, RARG, KRT80, SLC25A4, KAT6A, POLD2, THAP4, TRIB1, HTRA3, ZBED4, HYAL2, PTAR1, LCOR, OSGIN2, APRT, IFRD1, RNF213, PHF7, PPP1CA, ABL1, NAB2, USP34, MSI2, ITGB1BP1, TPD52, CDT1, GALNT18, MXD4, PLEKHA2, BACE2, LRRC20, TMCC1, ATG9A, ANKS6, PDIA4, DLGAP4, JMJD1C, SLC30A1, TCF7, GNG12, ARHGEF16, CCDC92, SMAD2, ANGEL1, NSD2, FAM168B, UBR3, GCNT1, SMARCA4, CAPN2, IER5, FAM199X, SGMS1, KLHL15, P4HTM, EPC2, ARPP19, TBC1D9B, OSTM1, RASSF8, DCXR, PDZD2, KRAS, NEDD4, GALNT2, ELAC1, ABCA2, DPY19L4, TTC3, CDKN2AIP, FRMD6, AGFG1, P4HB, NDRG1, LIFR, MELK, CASP3, PDS5A, MOSMO, UGCG, CIZ1, PLLP, ZMIZ2, NSD3, PTMA, FAM171B, PTBP1, PRRC2B, EVL, BHLHE40, FAR1, CDKN1A, CAST, AXIN1, GAREM1, DGKE, GALK1, SPIDR, ME2, NUDT19, HNRNPF, ORAI1, NBEAL2, ACSL4, KDSR, DMXL2, MALT1, OSBP2, ADNP2, PEAK1, MAP4K5, RRAGC, SLC7A11, FEM1B, CIC, CORO2A, JADE1, DAG1, IGFBP7, POU3F3, SUMO3, ZFAT, ARAP2, MADD, SEPTIN10, CMTM4, IPO5, SERTAD2, ABTB1, CNN2, ELK4, CBL, TMEM127, SLK, ING5, ARC, ADA, SCAP, ZDHHC21, KATNAL1, FOXN3, GPCPD1, ZNF775, CFL1, CEBPD, SCARB2, EPB41L4B, SETD7, C2CD5, VPS13A, CFAP97, MAST4, ECHS1, OXR1, SLC33A1, GMDS, PRKACA, POLE, LNX2, MEX3C, TLCD5, ARHGEF19, BAZ2B, DGAT1, MTSS1, KIAA0232, IL6ST, DBP, RAP1B, HMG20B, TMX4, DMTF1, SEMA4B, TUT7, PHPT1, REV3L, DAP, AFF1, SLC7A2, CEMIP, EFNA1, GSTP1, KEAP1, SYNM, LIN54, SELENOM, ZDHHC20, DIPK1A, ASXL1, SNAI1, SUZ12, CACNA2D3, ATAD2, MGLL, PARP11, SOD2, TMEM123, MYCBP2, CELF1, SLC39A3, ANKRD50, EEF2K, AGO1, PTPRK, LETM1, SMIM13, PCDH9, RHOC, MT2A, CDH6, SPRY2, PTGR3, TBL2, METTL26, ST3GAL2, FBRS, MRPS27, IDI1, WDR41, ITGA2, MED13L, TBC1D5, PIK3R1, RHBDF1, NREP, SLC35F5, F3, PPM1A, CYP4V2, KIF21A, HS2ST1, CSK, PGM1, TIGAR, HNRNPDL, FPGS, SPRED1, SUMO2, SOS2, KMT2A, ZBTB2, LRRK1, IFITM3, SOCS7, CAPRIN2, RPS6KA1, SSX2IP, FLOT2, UBE2L6, NOC2L, SLC16A3, SLX4, ABHD5, CD63, TRIOBP, MRPL38, FBXO30, CLIP1, YPEL3, ITGA6, CERS4, TTLL7, ID3, LENG9, ACVR2A, KAT2B, MBD2, ATP11C, SLTM, RPS6KA4, NT5DC2, BICRA, IMPA2, ADI1, DNM1, WTAP, NFKBIA, ATP2A2, OSBPL1A, B4GALT1, CD83, SUGP2, MZT1, VEZF1, UBTD2, BLTP2, SYNCRIP, STXBP1, DOK4, DLC1, RPS6KA2, JAZF1, REST, TGIF1, MAP4K4, PPP3R1, MBD3, NEGR1, MRGBP, C1GALT1, MICAL2, SETD5, AAK1, LRP12, NUFIP2, PAQR3, CCDC102A, CEMIP2, FANCC, VAMP4, MACO1, SLC41A3, SYNJ1, TMEM245, ASF1B, FOXP4, SLC25A24, PARP16, NFATC1, MIER1, SESN1, PRKAA1, UBP1, TNFRSF14, TMSB10, PPP2R5D, LIMS1, NOD1, USP25, NUCB2, TNIP2, ARHGEF12, YWHAQ, DOCK4, NCS1, TUG1, TP53BP2, SNX33, ALG12, TRIB3, DRAM1, ZBTB24, ITGA3, FOXK1, ACVR1, SIN3A, ACACA, SRD5A1, CMIP, DKK3, ZFX, TMEM201, SLC25A23, NCKIPSD, ANKRD12, AGPAT2, SH3BP2, CCN1, ITPRID2, SLC33A2, SP1, NPDC1, SET, ZNF365, PBRM1, KLHL17, ASPHD1, BCL3, TM9SF3, HDAC7, E2F7, HERC2, PLPP2, MAP2K7, EPS8, SQLE, HYOU1, CABIN1, TNIP1, ATG2B, DOK1, TUBA1C, SFN, FBXL3
